Paper: PMC11135182
Source: Rummagene, which extracts columns of genes from supplementary tables. Genes are given as human symbols even where the study used another organism, and not in the table's order.

Column: bioinform_v4i1e37306_app1.xlsx-DHF_interacting_human_gene-Symbol
Genes (570): AARS1, ABCB7, ABCC11, ABCG2, ACAD9, ACADVL, ACE, ACKR1, ACTR3, ADAM17, ADAMTSL1, ADAR, ADIPOQ, AHCY, AIMP1, AKT1, ALB, ALDH7A1, ALDOA, ALPP, ANGPT1, ANGPT2, ANXA1, ANXA2, ANXA5, APOB, APOE, APRT, AQR, AR, ARF4, ASS1, ATF6, ATP1A1, ATP1B1, ATP6AP2, ATP6V0A2, ATP6V1A, AUP1, AURKB, AXL, BAK1, BCL2, BCL2L1, BLOC1S1, BST2, BTRC, C2, C4B, C5, CALR, CANX, CASP1, CASP3, CASP9, CAV1, CCL18, CCL2, CCL27, CCL3, CCL4, CCL5, CCR1, CCR5, CCR7, CD209, CD27, CD38, CD4, CD40, CD40LG, CD46, CD55, CD69, CD70, CD79A, CD80, CD81, CD8A, CDC42, CDH5, CEBPB, CFAP43, CFH, CGAS, CKM, CLDN1, CLEC12A, CLEC4C, CLEC4G, CLEC4M, CLEC5A, CLU, CMA1, CNTN3, COG1, COPA, COX5B, CPB2, CPS1, CREBBP, CRP, CSF2, CSNK2A1, CST3, CTLA4, CTR9, CTSB, CXCL1, CXCL10, CXCL11, CXCL8, CXCL9, CXCR3, CYP19A1, CYP3A4, DAXX, DDR2, DDX3X, DDX6, DHX9, DICER1, DLAT, DLL1, DNAJA3, DNM1L, DRD2, DROSHA, DST, DYNLT1, ECHS1, EDN1, EFEMP2, EIF2AK2, EIF2AK3, EIF2AK4, EIF2S1, EIF3L, EIF4E, EIF4EBP1, ELANE, ENO1, EPHX1, EPRS1, EPS15, ERN1, ERVW-1, ETFA, EXOC1, EXOSC9, EZH2, F10, F13B, F2, F2R, F3, FABP2, FABP3, FADD, FASN, FCGR1A, FCGR2A, FCGR2B, FGA, FLNB, FLT1, FN1, FOLR1, FURIN, FYN, G6PD, GAB1, GAPDH, GARS1, GAS6, GBF1, GC, GDF15, GFER, GNAI1, GNAI2, GNB3, GP1BA, GPI, GPT, GRK2, GSK3B, GSR, GUCY2D, GYS1, GZMA, GZMB, H2AC18, HAVCR1, HAVCR2, HBA1, HBA2, HCFC1, HDGF, HELLS, HGF, HK2, HLA-A, HLA-C, HLA-DPB1, HLA-DQB1, HLA-DRB1, HLA-DRB3, HMGB1, HMGCR, HMOX1, HNRNPC, HNRNPK, HP, HPD, HRG, HSP90AA1, HSP90B1, HSPA4, HSPA5, HSPA8, HSPD1, HTR2A, ICAM1, IDO1, IFI27, IFI6, IFIH1, IFIT3, IFITM1, IFITM2, IFITM3, IFNA1, IFNA10, IFNA13, IFNA14, IFNA16, IFNA17, IFNA2, IFNA21, IFNA4, IFNA5, IFNA6, IFNA8, IFNAR1, IFNAR2, IFNB1, IFNG, IFNGR1, IFNGR2, IFNK, IFNL1, IFNL3, IFNW1, IGF2, IKBKE, IL10, IL10RA, IL11, IL12A, IL12B, IL13, IL15, IL17A, IL18, IL1A, IL1B, IL1R1, IL1R2, IL1RAPL2, IL1RN, IL2, IL21, IL2RA, IL2RB, IL2RG, IL33, IL33R, IL4, IL4R, IL6, IL6R, IL7, IRAK4, IRF1, IRF3, IRF5, IRF7, ISG15, ITCH, ITGA4, ITGAE, ITGAL, ITGB1, ITGB3, IVNS1ABP, JAK1, JAK2, JUN, KDR, KIF11, KIR3DL1, KPNA2, KRAS, KRT10, KRT14, KRT16, KRT19, L1CAM, LALBA, LARP1, LARS1, LBP, LDHA, LGALS1, LGALS3BP, LGALS9, LPL, LTA, LTF, LY6E, LYN, MALT1, MAP4, MAPK1, MAPK14, MAPK3, MAPK8, MAVS, MB, MBL2, MBP, MC1R, MDH2, MICA, MICB, MIF, MKI67, MME, MMP2, MMP3, MMP9, MOV10, MRC1, MSN, MT-CO1, MT-CYB, MTOR, MX1, MYD88, NDUFA9, NDUFAF2, NEU1, NFASC, NFE2L2, NFKB1, NFKBIA, NFKBIB, NME1, NOD1, NOS2, NPM1, NRAS, NRBP1, NRP1, NUCLEOLIN, NUP210, OAS1, OAS2, OAS3, OASL, OBP2A, OMP, OXA1L, P2RX7, P4HB, PABPC1, PAF1, PARP1, PCBP2, PCK2, PCNA, PCSK9, PDCD6IP, PECAM1, PF4, PIGT, PIK3C2A, PIK3CA, PIK3R1, PIK3R2, PKM, PLA2G2A, PLA2G4A, PLA2G7, PLAAT4, PLAT, PLCE1, PLG, PLVAP, PML, PPIA, PRDX1, PRDX3, PRDX4, PRKAR1B, PRKDC, PRKG1, PRKRA, PRNP, PROC, PROCR, PRPS1, PRPSAP1, PSMC6, PTBP1, PTGIS, PTGS2, PTPN1, PTPN11, PTPRC, PTX3, RAB14, RAB18, RAB5A, RAB7A, RAB8A, RAC1, RANBP2, RAP1A, RAP1B, RASSF1, RBFOX1, RBX1, RELA, RHOA, RHOB, RIGI, RIMS2, RNASEK, RNASEL, RNF186, RNF31, RP1, RPA1, RPL7, RPN2, RPS6KB1, RPSA, RRAS2, RSAD2, RTN4, S100A10, S100A8, SAMHD1, SAP30L, SARS1, SCARB2, SDC1, SDHA, SDHB, SEC22B, SEC63, SENP8, SERPINC1, SERPINE1, SF3B1, SF3B2, SHFL, SKIC2, SLC12A3, SLC17A5, SLC25A5, SLC25A6, SLC2A1, SLC3A2, SLC6A4, SMC3, SMPD1, SNAP23, SOCS1, SOCS3, SOD1, SP1, SPCS1, SPCS3, SPTBN1, SQSTM1, SRPRA, SSB, STAT1, STAT2, STAT3, STING1, STK39, STMN1, STUB1, SULT1A3, SUMO1, SYK, SYVN1, TAL1, TAP1, TAP2, TBK1, TCIRG1, TFRC, TGFB1, TGFBR1, THAP12, THBD, THPO, TICAM1, TIRAP, TJP1, TLN1, TLR1, TLR2, TLR3, TLR4, TLR6, TLR7, TLR8, TLR9, TMPO, TNF, TNFRSF10B, TNFRSF9, TNFSF10, TOP3B, TP53, TPSAB1, TRAF3, TRAF4, TRAF6, TRAM1, TREM1, TRIM21, TRIM25, TRIM33, TRIM5, TRPV4, TTR, TUBA1B, TUBB, TUBB4A, TYK2, TYR, TYROBP, UBA1, UBC, UBE2I, UBE2N, UBR4, UQCRFS1, USP8, VCAM1, VCP, VDAC1, VDR, VEGFA, VIM, WBP11, XAB2, XBP1, XRCC6, YWHAE, ZAP70, ZDHHC2, ZMPSTE24

Column: bioinform_v4i1e37306_app1.xlsx-AVD-Target_Gene_Name
Genes (182): ABCB1, ACE, ACE2, ACY1, ADORA1, ADORA2A, ADRA1A, ADRA1B, ADRA1D, ADRA2A, ADRA2B, AGTR1, ANXA1, AQP1, AR, ATP2C1, BDKRB1, CA1, CA12, CA14, CA2, CA3, CA4, CA7, CACNA1A, CACNA1B, CACNA1C, CACNA1D, CACNA1E, CACNA1F, CACNA1G, CACNA1H, CACNA1I, CACNA1S, CACNA2D1, CACNA2D2, CACNA2D3, CACNA2D4, CACNB1, CACNB2, CACNB3, CACNB4, CACNG1, CACNG2, CACNG3, CACNG4, CACNG5, CACNG6, CACNG7, CACNG8, CALCA, CALCB, CAMLG, CCDC51, CCK, CDH5, CHRNA2, CHRNA3, CHRNB4, CHUK, CKS1B, CRBN, CRH, CSF2RA, CSF2RB, CYP11B2, CYP17A1, DPP4, DRD2, DRD3, DRD4, ETFDH, F10, F11, F2, F7, F8, FGF1, FGF19, FGF2, FGF4, FGFR1, FGFR2, FGFR4, FOS, GABRA1, GABRA2, GABRA3, GABRA4, GABRA6, GABRB1, GABRB2, GABRB3, GABRD, GABRE, GABRG1, GABRG2, GABRG3, GABRP, GABRQ, GGCX, GLRA1, GLRA3, GPD1, GRIA1, GRIN1, GRIN2A, GRIN2B, GRIN2C, GRIN2D, GRIN3A, GRIN3B, GSS, HGF, HTR1A, HTR2C, IFNAR1, IFNAR2, IKBKB, IL3RA, JAK1, JAK2, JAK3, JUN, KCNH2, KCNJ11, KCNJ3, KCNMA1, LRP1, LTA4H, MC2R, MMP2, MMP9, MT-ND1, MYC, NEU1, NEU2, NR1I2, NR3C1, NR3C2, NT5E, OPRK1, P2RY12, PF4, PGR, PGRMC1, PPARG, PPIA, PPIF, PPP3R2, PRG2, PRKAB1, PRSS1, PTGS2, PTH1R, PTH2R, PTK2B, REN, SCN2A, SCN4A, SDC2, SELP, SERPINC1, SFRP4, SHBG, SIGMAR1, SLC12A1, SLC12A3, SLC29A4, SLC6A2, SLC6A3, SLC6A4, SLC7A11, SRD5A1, SRD5A2, SRD5A3, ST14, TLR7, TLR9, TMPRSS2, TNFSF11, VDR

Column: bioinform_v4i1e37306_app1.xlsx-ADHFD-Target_Gene_Name
Genes (345): ABCB1, ABL1, ACE, ACHE, ADCY1, ADCY2, ADCY5, ADORA1, ADORA2A, ADORA2B, ADORA3, ADRA1A, ADRA1B, ADRA1D, ADRA2A, ADRA2B, ADRA2C, ADRB1, ADRB2, ADRB3, AKR1C1, AKR1C3, ANXA1, ASGR2, ATF1, ATF2, ATF3, ATF4, ATF5, ATF6, ATF7, ATM, AVPR2, BDKRB1, BRAF, CACNA1B, CACNA1C, CACNA1D, CACNA1S, CACNA2D1, CACNA2D2, CACNB1, CACNG1, CACNG2, CALM1, CALR, CALY, CANX, CASP1, CASP3, CASP9, CCND1, CCR4, CD55, CES1, CHRM1, CHRM2, CHRM3, CHRM4, CHRM5, CHRNA10, CHRNA2, CHRNA3, CHRNA4, CHRNA5, CHRNA6, CHRNA7, CHRNA9, CHRNB2, CHRNB3, CHRNB4, CPT1A, CPT2, CRAT, CROT, CXCR1, CYBA, CYBB, DDR1, DDR2, DPP4, DRD1, DRD2, DRD3, DRD4, DRD5, EDNRA, EPHA2, ERBB2, F10, F2, F3, F7, F8, F9, FADS1, FADS2, FDPS, FGFR1, FGFR2, FLT1, FLT3, FLT4, FOS, FPGS, FRK, FTH1, FTL, GABRA1, GABRA2, GABRA3, GABRA4, GABRA5, GABRA6, GABRB1, GABRB2, GABRB3, GABRD, GABRE, GABRG1, GABRG3, GABRP, GABRQ, GGCX, GGPS1, GLO1, GLRA1, GLRA2, GRIA1, GRIA2, GRIA3, GRIA4, GRIN1, GRIN2A, GRIN2B, GRIN2C, GRIN2D, GRIN3A, GRIN3B, GUCY1A2, HBA1, HBB, HRH1, HRH2, HRH4, HSPA5, HTR1A, HTR1B, HTR1D, HTR1E, HTR1F, HTR2A, HTR2B, HTR2C, HTR3A, HTR3B, HTR3C, HTR3D, HTR3E, HTR4, HTR6, HTR7, IFNAR1, IFNAR2, IFNG, IKBKB, IL1A, IL1B, IL1RN, IL2, IL6, ITGAV, ITGB3, ITPR1, ITPR2, ITPR3, JAK1, JAK2, JDP2, JUN, KCNH2, KCNJ3, KCNJ5, KCNJ6, KCNJ9, KCNQ3, KCNQ5, KDR, KIT, L1CAM, LIG1, LIG3, LIMK1, LMAN1, LRP1, MAP2K1, MAPK1, MAPK11, MAPK15, MAPK3, MAPK4, MAPK6, MAPK7, MCFD2, MET, MPO, MYC, NCF1, NCF4, NEK11, NEU1, NEU2, NFATC1, NFKB1, NFKBIA, NOD2, NPR1, NPR2, NR1H4, NR1I2, NR1I3, NR3C1, NT5E, NTRK1, NTRK3, OPRD1, OPRK1, OPRL1, OPRM1, ORM1, ORM2, PARP1, PARP2, PARP3, PCNA, PDE10A, PDE11A, PDE1A, PDE1B, PDE1C, PDE2A, PDE3A, PDE3B, PDE4A, PDE4B, PDE4C, PDE4D, PDE5A, PDE6A, PDE6B, PDE6C, PDE7A, PDE7B, PDE8A, PDE8B, PDE9A, PDGFRA, PDGFRB, PGRMC1, PHYH, PIK3CA, PIK3CB, PIK3CD, PLA2G10, PLA2G2A, POLB, PPARA, PPARD, PPARG, PRKAA1, PRKAA2, PRKAB1, PRKAB2, PRKAG1, PRKAG2, PRKAG3, PRKDC, PRNP, PROC, PROCR, PROS1, PTGDR2, PTGER1, PTGER2, PTGER3, PTGER4, PTGES3, PTGR2, PTGS1, PTGS2, RAC1, RAC2, RAF1, RET, RPS6KA3, RXRA, RYR1, RYR2, S100A4, SCN10A, SCN11A, SCN1A, SCN2A, SCN3A, SCN4A, SCN5A, SCN7A, SCN8A, SCN9A, SIGMAR1, SIK1, SLC15A1, SLC22A5, SLC25A20, SLC25A29, SLC29A1, SLC29A2, SLC6A2, SLC6A3, SLC6A4, SLC8A1, SMPD1, TEK, TFPI, THRA, THRB, TLR4, TLR7, TLR8, TNF, TNFAIP6, TNNC1, TP53, TPO, TRDMT1, TRPV1, TUBA1A, TUBB, TUBB4B, TYMS, VCAM1, VWF, WARS1, WARS2, XDH
